Gene lists read by software from the paper's tables and supplementary files (Rummagene). Names were converted to human gene symbols, whatever the organism studied; row order is not kept.

Genes (45): CCL11, CCL13, CCL19, CCL2, CCL3, CCL4, CCL7, CCL8, CSF1, CSF2, CSF3, CXCL10, CXCL11, CXCL12, CXCL8, CXCL9, EGF, FLT3LG, HGF, IFNG, IL10, IL13, IL15, IL17A, IL17C, IL17F, IL18, IL1B, IL2, IL27, IL33, IL4, IL6, IL7, LTA, MMP1, MMP12, OLR1, OSM, TGFA, TNF, TNFSF10, TNFSF12, TSLP, VEGFA
Column: 41467_2025_58460_MOESM7_ESM.xlsx-Fig_3A-Unnamed_0

Paper: PMC11961675
